Paper: PMC13731631
Gene lists read by software from the paper's tables and supplementary files (Rummagene). Names were converted to human gene symbols, whatever the organism studied; row order is not kept.

Column: 13280_2026_2412_MOESM1_ESM.pdf-10-Choice_card_1; 13280_2026_2412_MOESM1_ESM.pdf-11-Choice_card_2; 13280_2026_2412_MOESM1_ESM.pdf-12-Choice_card_3; 13280_2026_2412_MOESM1_ESM.pdf-13-Choice_card_4; 13280_2026_2412_MOESM1_ESM.pdf-14-Unnamed_0; and 7 more
Genes (6): C2, C3, C4A, C5, C6, C7
